Paper: PMC7074878
Gene lists read by software from the paper's tables and supplementary files (Rummagene). Names were converted to human gene symbols, whatever the organism studied; row order is not kept.

Column: microorganisms-08-00289.nxml--Cytokines_Chemokines
Caption: the proinflammatory cytokine IL-17C, glycoprotein CD5, and tumor necrosis factor superfamily member 14 (TNFSF14; **Table 2**)  Breast milk cytokine/chemokine concentrations [Normalized Protein Expression, Olink] —proteins with significant differencesCCL19CCL20MCP-2CXCL9CXCL11IL-8CXCL10IL-17CCD5TNFSF14
Genes (9): CCL19, CCL8, TNFSF14, CXCL11, CD5, CCL20, IL17C, CXCL9, CXCL10
